Gene lists read by software from the paper's tables and supplementary files (Rummagene). Names were converted to human gene symbols, whatever the organism studied; row order is not kept.

Genes (9): MORC3, LRRC8B, NPAT, HLA-DQA1, EEA1, AMD1, KLRC1, CDC14A, ERGIC2
Column: ijhy2021-9877053.nxml--Upregulated_mRNAs
Caption: genes exhibited downregulation (Figure 2(b)). The top 10 differentially expressed mRNAs are listed in **Table 3**  Top 10 differentially expressed mRNAs in severe-OSA with HTN patients compared with non-OSA without hypertension subjectsTranscript IDENSG00000268350ENSG00000149591ENSG00000142552ENSG00000265982ENSG00000260428ENSG00000182154ENSG00000160318ENSG00000265206ENSG00000175482ENSG00000089820

Genes (8): CLDND2, RCN3, POLD4, ARHGAP4, TAGLN, SCX, MRPL41, FAM156A
Column: ijhy2021-9877053.nxml--Unnamed_3

Paper: PMC8651365
